Paper: PMC7513616
Source: Rummagene, which extracts columns of genes from supplementary tables. Genes are given as human symbols even where the study used another organism, and not in the table's order.

Column: medscimonit-26-e926550.nxml--Gene_symbol
Caption: GeneCards (Figure 2B). Finally, 80 target genes related to SAS and TNBC were identified (**Table 1**)  80 target genes related to SAS and TNBCMMP2ANXA2NR3C2ABCG2ANXA1NOS2MMP13MMP3IL2RAIL10TIMP3MTHFRBIRC5TNFSF11EGFRIKBKBNQO1CCNE1ALKIL2CDH1IFNGIL4NAT2MUC1BCL2CCNG1TNFRSF11BCLUICAM1CAV1CYP1A1PPARGRELAHIF1AGSTP1CXCL8MAPK9CDK2IL1RNODC1NFE2L2NR3C1IL17ATLR4TP53TNFINSREGFCASP9CDKN1ACATABCC2MPOVIMPCNAFABP4SPP1F2PTGS2CTNNB1NFKB1TIMP2IL1BCCND1NFKBIAIGFBP3TLR2CTSDTIMP1BAXGSK3BCCL2HGFMMP1TYMPIL6CASP3CSF2MMP9
Genes (80): MUC1, IKBKB, ANXA2, CTNNB1, MPO, TNF, CLU, GSK3B, ABCG2, BCL2, NFKBIA, IL17A, TIMP2, HIF1A, EGFR, MMP1, ANXA1, NFKB1, CDKN1A, HGF, ICAM1, IL4, FABP4, NFE2L2, IL2RA, CCNE1, TIMP3, NAT2, NR3C1, PTGS2, TIMP1, IGFBP3, PPARG, NOS2, CTSD, CAV1, MMP9, ODC1, EGF, IFNG, IL2, CCNG1, CCL2, TNFRSF11B, TLR4, INSR, IL6, MMP3, CXCL8, MAPK9, CSF2, NR3C2, CASP9, IL1B, VIM, IL1RN, SPP1, TLR2, MMP2, MTHFR, MMP13, BAX, BIRC5, F2, RELA, TNFSF11, TYMP, ABCC2, CYP1A1, CDK2, CDH1, NQO1, IL10, PCNA, ALK, TP53, CCND1, CASP3, GSTP1, CAT
